Paper: PMC9325713
Source: Rummagene, which extracts columns of genes from supplementary tables. Genes are given as human symbols even where the study used another organism, and not in the table's order.

Column: 41598_2022_Article_16701.nxml--Protein
Caption: tandem mass tag spectrometry was performed. The experimental design is illustrated in Supplementary Fig. **2**  RPE directional secretion of proteins encoded by disease genesTYRP1HEXACOL11A1COL9A2CDHR1SNRNP200C1QTNF5EFEMP1ADAM9RBP4TIMP3CRYABGLB1OPTNVIMTGFBIGSNGBAALDH1A3RRM2BC31.31.20.6**0.1**
Genes (21): ADAM9, ALDH1A3, C1QTNF5, C3, CDHR1, COL11A1, COL9A2, CRYAB, EFEMP1, GBA1, GLB1, GSN, HEXA, OPTN, RBP4, RRM2B, SNRNP200, TGFBI, TIMP3, TYRP1, VIM
